Source: Rummagene, which extracts columns of genes from supplementary tables. Genes are given as human symbols even where the study used another organism, and not in the table's order.

Genes (103): ABCB1, ABTB3, ALCAM, ANK3, ASXL1, ATP8B4, BAALC, BCL11A, BEX1, CACNB2, CALN1, CD109, COL5A1, CRHBP, CRIM1, CYLD, DACH1, DAPK1, DDX5, DLK1, DNAJB9, DRAM1, DST, DUSP6, EIF5, ELK3, EPC1, ERG, FAM169A, FAM3C, FGD5, FGFR1, FLT3, FNBP1, FOXO1, FRMD4B, GCNT2, GNL1, GUCY1A1, H2BC5, HES1, HLF, HOPX, HOXA5, HOXB2, HOXB3, HTR1F, INPP4B, INSIG1, ITSN2, JUN, KAT6A, KBTBD8, KDM2A, KLF4, KSR1, LONP2, LPP, MAFK, MCTP1, MECOM, MEIS1, MLLT3, MREG, MSI2, MSMO1, MYO5C, NPR3, OGT, PAM, PLSCR4, PNISR, PNP, PPP1R16B, PRKCH, PROM1, PTK2, RBM7, RBPMS, RIMKLB, RLIM, RNF125, RPL31, RSL1D1, RUNX2, SEL1L3, SLC17A9, SLC25A36, SOCS2, SPINK2, SPTBN1, ST3GAL6, TCF12, TFPI, TMEM107, TMEM38B, TPT1, WDR91, YES1, ZBTB4, ZDHHC21, ZEB1, ZNF165
Column: 18_2021_3977_MOESM4_ESM.xlsx-Gene_sets-Additional_file_of_Vascular_adhesion_protein-1_defines_a_unique_subpopulation_of_human_hematopoietic_stem_cells_and_regulates_their_proliferation
Caption: Supplementary file4 (XLSX 382 KB)

Genes (30): BMI1, CBFA2T3, EGR1, ENG, ETV6, FLI1, FLT1, FOS, GATA2, HOXB4, ITGA2B, KDR, LYL1, MAF, MEIS1, MEN1, MPL, NFE2, NOTCH1, NT5E, PBX1, PECAM1, RUNX1, SPI1, SPN, TAL1, VAV1, VCAM1, VWF, WAS
Column: 18_2021_3977_MOESM4_ESM.xlsx-Gene_sets-Unnamed_1
Caption: Supplementary file4 (XLSX 382 KB)

Genes (30): BEX1, CD74, CEBPA, ETS1, ETV6, FOS, FOSB, GATA1, GATA2, GMFG, HLA-DRA, IKZF1, IL1B, JUNB, KLF2, KLF4, LCP2, LMO2, LYL1, MEIS1, MLLT3, MYB, NFE2, PBX1, POU2F2, RUNX1, SPI1, TAL1, VAV1, ZFP36
Column: 18_2021_3977_MOESM4_ESM.xlsx-Gene_sets-Unnamed_2
Caption: Supplementary file4 (XLSX 382 KB)

Genes (21): AIF1, ATP1A1, CMTM8, CNKSR3, CST3, DLK1, DUSP2, FHIP1B, FXYD6, HLA-DMB, ID3, MAP7, NFIB, NR4A2, NUDT14, RAB7A, SIRPA, STOM, SUCLG2, TNFRSF25, TPRG1L
Column: 18_2021_3977_MOESM4_ESM.xlsx-Gene_sets-Unnamed_3
Caption: Supplementary file4 (XLSX 382 KB)

Genes (44): ALDH1A1, AREG, CREM, CRHBP, CXCL2, CXCL3, CYTIP, DDX17, DST, EMP1, EVI2A, FNBP1, FTH1, FXR1, GBP2, GLIPR1, H1-0, H2AC6, H2BC21, HLX, IL18R1, IL1B, MAFF, MLLT3, NFAT5, NIBAN1, NR4A2, NRIP1, OPTN, PCDH9, PMCH, PPFIBP1, PTGS2, PTPRC, RBPMS, SOD2, SPTBN1, STAT4, SVIL, TCF7L2, TFPI, TNFSF10, TPBG, TSPAN31
Column: 18_2021_3977_MOESM4_ESM.xlsx-Gene_sets-Unnamed_4
Caption: Supplementary file4 (XLSX 382 KB)

Genes (22): ABRAXAS2, ANTXR2, CBLB, CCDC6, CDK6, DUSP10, ETV6, FBXO38, FOXK1, IL18R1, IL33R, ITGA9, LAT2, NF1, PDE7A, PHACTR4, PPP1R10, PTPRD, RNF130, SMAP2, TTF1, UPF2
Column: 18_2021_3977_MOESM4_ESM.xlsx-Gene_sets-Unnamed_5
Caption: Supplementary file4 (XLSX 382 KB)

Genes (26): ATOX1, ATP7A, CAT, CCS, CYBA, CYCS, ERO1A, GPX1, GPX2, GPX7, GSR, GSTP1, NCF4, NUDT2, P4HB, PRDX1, PRDX2, PRDX3, PRDX5, PRDX6, SOD1, SOD2, TXN, TXN2, TXNRD1, TXNRD2
Column: 18_2021_3977_MOESM4_ESM.xlsx-Gene_sets-Unnamed_6
Caption: Supplementary file4 (XLSX 382 KB)

Genes (15): GCLC, GCLM, GPX1, GPX2, GSR, GSTA4, GSTM2, GSTM3, GSTM4, GSTM5, GSTP1, GSTZ1, IDH1, MGST2, MGST3
Column: 18_2021_3977_MOESM4_ESM.xlsx-Gene_sets-Unnamed_7
Caption: Supplementary file4 (XLSX 382 KB)

Genes (45): ABCC1, ATOX1, CAT, CDKN2D, EGLN2, ERCC2, FES, FTL, G6PD, GCLC, GCLM, GLRX, GLRX2, GPX4, GSR, HHEX, HMOX2, JUNB, LAMTOR5, LSP1, MBP, MGST1, MPO, MSRA, NDUFA6, NDUFB4, NDUFS2, OXSR1, PDLIM1, PFKP, PRDX1, PRDX2, PRDX4, PRDX6, PRNP, PTPA, SBNO2, SCAF4, SELENOS, SOD1, SOD2, STK25, TXN, TXNRD1, TXNRD2
Column: 18_2021_3977_MOESM4_ESM.xlsx-Gene_sets-Unnamed_8
Caption: Supplementary file4 (XLSX 382 KB)

Genes (26): ATP6V0A1, ATP6V0A2, ATP6V0A4, ATP6V0B, ATP6V0C, ATP6V0D1, ATP6V0E1, ATP6V0E2, ATP6V1A, ATP6V1B2, ATP6V1C1, ATP6V1C2, ATP6V1D, ATP6V1E1, ATP6V1E2, ATP6V1F, ATP6V1G1, ATP6V1H, CYBA, HVCN1, MPO, NCF4, NOS3, RAC2, SLC11A1, TCIRG1
Column: 18_2021_3977_MOESM4_ESM.xlsx-Gene_sets-Unnamed_9
Caption: Supplementary file4 (XLSX 382 KB)

Genes (15): APAF1, ATM, BAX, BCL2, CCNE1, CDK2, CDK4, CDKN1A, E2F1, GADD45A, MDM2, PCNA, RB1, TIMP3, TP53
Column: 18_2021_3977_MOESM4_ESM.xlsx-Gene_sets-Unnamed_10
Caption: Supplementary file4 (XLSX 382 KB)

Genes (72): ATF2, CEBPA, CHUK, CREB1, DAXX, ELK1, FOS, GRB2, HRAS, IKBKB, JUN, MAP2K1, MAP2K2, MAP2K3, MAP2K4, MAP2K5, MAP2K7, MAP3K1, MAP3K11, MAP3K12, MAP3K13, MAP3K14, MAP3K2, MAP3K3, MAP3K4, MAP3K5, MAP3K7, MAP3K8, MAP3K9, MAP4K1, MAP4K2, MAP4K3, MAP4K4, MAP4K5, MAPK1, MAPK12, MAPK14, MAPK3, MAPK6, MAPK7, MAPK8, MAPK9, MAPKAPK2, MAPKAPK3, MAPKAPK5, MAX, MKNK1, MKNK2, MYC, NFKB1, NFKBIA, PAK1, PAK2, RAC1, RAF1, RAPGEF2, RELA, RIPK1, RPS6KA1, RPS6KA2, RPS6KA3, RPS6KA4, RPS6KA5, RPS6KB1, RPS6KB2, SHC1, SP1, STAT1, TGFB1, TGFBR1, TRADD, TRAF2
Column: 18_2021_3977_MOESM4_ESM.xlsx-Gene_sets-Unnamed_11
Caption: Supplementary file4 (XLSX 382 KB)

Genes (32): ATF2, CDC42, CREB1, DAXX, DDIT3, ELK1, GRB2, HMGN1, HRAS, HSPB1, MAP2K4, MAP3K1, MAP3K5, MAP3K7, MAP3K9, MAPK14, MAPKAPK2, MAPKAPK5, MAX, MKNK1, MYC, PLA2G4A, RAC1, RAPGEF2, RIPK1, RPS6KA5, SHC1, STAT1, TGFB1, TGFBR1, TRADD, TRAF2
Column: 18_2021_3977_MOESM4_ESM.xlsx-Gene_sets-Unnamed_12
Caption: Supplementary file4 (XLSX 382 KB)

Genes (42): AKT1, BCL6, CAT, CCNB1, CDK2, CDKN1B, CHUK, CREBBP, CSNK1A1, CSNK1D, CSNK1E, CSNK1G1, CSNK1G2, CSNK1G3, CTNNB1, EP300, FBXO32, FOXO1, FOXO3, GADD45A, IKBKB, KAT2B, MAPK8, MAPK9, PLK1, RALA, RALB, RAN, RBL2, SGK1, SIRT1, SKP2, SOD2, USP7, XPO1, YWHAB, YWHAE, YWHAG, YWHAH, YWHAQ, YWHAZ, ZFAND5
Column: 18_2021_3977_MOESM4_ESM.xlsx-Gene_sets-Unnamed_13
Caption: Supplementary file4 (XLSX 382 KB)

Genes (13): ARNT, ASPH, COPS5, CREB1, EP300, HIF1A, HSP90AA1, JUN, LDHA, NOS3, P4HB, VEGFA, VHL
Column: 18_2021_3977_MOESM4_ESM.xlsx-Gene_sets-Unnamed_14
Caption: Supplementary file4 (XLSX 382 KB)

Genes (18): AKT1, BAD, CASP9, CHUK, FOXO1, FOXO3, HSP90AA1, IKBKB, IKBKG, NFKB1, NFKBIA, PDPK1, PIK3CA, PIK3CG, PIK3R1, PPP2CA, RELA, YWHAH
Column: 18_2021_3977_MOESM4_ESM.xlsx-Gene_sets-Unnamed_15
Caption: Supplementary file4 (XLSX 382 KB)

Genes (19): ABL1, ATM, BRCA1, CDKN1A, CHEK1, CHEK2, GADD45A, JUN, MAPK8, MDM2, MRE11, NBN, NFKB1, NFKBIA, RAD50, RAD51, RBBP8, RELA, TP53
Column: 18_2021_3977_MOESM4_ESM.xlsx-Gene_sets-Unnamed_16
Caption: Supplementary file4 (XLSX 382 KB)

Genes (144): ABHD10, ABHD3, ACAD9, ACADSB, ACMSD, ACSS2, ADAT1, ADCY6, ADH1A, ADPRH, AKR1D1, ALAD, ALDH6A1, ALKBH4, ANG, APOBEC2, APOBEC3A, APOBEC3B, ATG16L1, B3GALNT1, B3GALT2, CA1, CBR3, CBR4, CHAC2, CHPF, CMTR1, CMTR2, COMTD1, CROT, CRYM, CYBRD1, CYP2U1, DBR1, DHTKD1, DIO3, DIS3L2, DNAL4, DNM3, DNTT, DOHH, DROSHA, EEF1AKMT1, EGLN1, EHD4, ENDOD1, ERCC6L, ERI1, ESCO2, ETFBKMT, FAHD1, FIG4, FIGNL1, FKBP5, FKBP7, FUT8, GALE, GALNT14, GALNT4, GLT8D1, GMIP, GMPPB, GNMT, GPD1L, GPX2, HAS3, HEMK1, HENMT1, HPSE, HSD3B7, HSDL1, HYAL2, IFI30, KDM8, KIF18A, LAMB2, LCMT2, LIPT2, LOXL2, MBOAT2, MCEE, METTL13, MINDY3, MMUT, MUS81, NAXD, NEDD4, NEIL2, NLGN1, NTAQ1, NUDT18, NUDT7, OASL, P3H1, PARP11, PCYT2, PDSS1, PDSS2, PFAS, PGM2, PIGO, PJA1, PLCD1, PLCD4, PLD6, PNMT, POLH, POLR3A, PPT2, PRIM2, PRR14L, PRUNE1, PTGR2, PTGR3, PUS1, PYCR3, PYGB, RAB9A, RASL10A, RDH10, RDH13, RIOX1, RNASE3, RND3, RPUSD1, RRAD, SLFN13, SMARCAL1, SPTLC3, ST3GAL5, ST6GALNAC3, TASL, TMEM129, TOP2A, TRMT10A, TRMT2B, TSPAN17, TTLL7, TXNDC16, UBE2E2, UGCG, VWA8, XRCC2, XXYLT1
Column: 18_2021_3977_MOESM3_ESM.xls-Major_genes_groups-Unnamed_3
Caption: Supplementary file3 (XLS 40 KB)

Genes (58): ADCK2, CAMK1, CCNB1, CD27, CD5, CHEK2, CHRNA5, CIT, CLEC1B, CXADR, DCLK2, EEF2K, FCER1A, FCER1G, FLT4, FN3K, GUCY2D, HIPK3, HMMR, IKBKE, IL10RA, IL2RA, IP6K1, ITGA2B, ITGA6, ITPKB, ITPKC, LAG3, LMBR1L, LRP12, LRP3, LRP6, MAP3K21, MAST3, MELK, MICB, MMD, MPP3, NEK11, PAK1, PBK, PGLYRP2, PIP4K2B, PKMYT1, PRKD1, ROCK2, RTN4R, STK36, STRADB, TGFBR2, THBD, TLR3, TLR6, TP53RK, TRIB3, TRMT2A, TWF2, WEE1
Column: 18_2021_3977_MOESM3_ESM.xls-Major_genes_groups-Unnamed_6
Caption: Supplementary file3 (XLS 40 KB)

Genes (83): ACTN1, ANKRD42, ASCL2, BCORL1, BICRA, BORCS8-MEF2B, CARF, CASP8AP2, CC2D1A, CEBPA, CSRNP2, CXXC1, DBP, DEPDC1, E2F2, FHL2, GLI1, GTF2E1, HES6, HLX, HOXB4, HOXB5, LEF1, LHX4, LIMD1, MAF, MAFB, MED20, MED26, MEF2B, MGA, MTA3, MTERF1, MTERF2, MYBL1, NFXL1, NOSTRIN, NRL, PAX1, PIR, PPP1R13L, SALL4, SATB2, SNAI3, SNAPC2, SOX5, ST18, TBL1X, TCF15, TCF19, TCFL5, TFCP2, TRIM16, TRIM25, TRIM32, TSHZ1, VAV1, WDHD1, WT1, ZBED6, ZBTB49, ZFP1, ZGPAT, ZNF175, ZNF23, ZNF230, ZNF257, ZNF280C, ZNF282, ZNF324, ZNF33B, ZNF345, ZNF367, ZNF420, ZNF438, ZNF443, ZNF507, ZNF525, ZNF551, ZNF684, ZNF695, ZSCAN21, ZSCAN32
Column: 18_2021_3977_MOESM3_ESM.xls-Major_genes_groups-Unnamed_9
Caption: Supplementary file3 (XLS 40 KB)

Paper: PMC8629906
